Paper: PMC4602195
Source: Rummagene, which extracts columns of genes from supplementary tables. Genes are given as human symbols even where the study used another organism, and not in the table's order.

Column: srep15042.nxml--GENE
Caption: seconds and annealing/polymerisation at 60 °C for 60 seconds. Primer sets are detained in **Table 1**  RT-PCR Primers UsedOCT4NANOGSOX2SUSD2CD146AOC3MMP3FRZBNESTINDKK1NOTCH2NOTCH3GAPDHβ-ACTIN
Genes (12): AOC3, DKK1, FRZB, GAPDH, MCAM, MMP3, NANOG, NOTCH2, NOTCH3, POU5F1, SOX2, SUSD2
